Source: Rummagene, which extracts columns of genes from supplementary tables. Genes are given as human symbols even where the study used another organism, and not in the table's order.

Genes (314): SF3B1 GREM1 ERBB2 FOXA1 GALNT12 ERCC2 CDKN1B IRS2 XRCC2 JAK2 NT5E HGF SMAD2 LEF1 SMC1A TSHZ3 FOXA2 APC TNFSF11 MAGEC2 MRE11 SMO PIK3R1 JUN NOTCH2 MECOM ASXL1 BMPR1A FBXW7 KDM5C KITLG MAPK8IP1 SRC AMER1 PRF1 ICOS CD86 TEK CREBBP MCL1 INSR BRCA1 PIK3CA STAG2 TLR4 IDH1 HNF1A EGFR LRRK2 ESR1 SPOP PALB2 NBN CSF1R KEAP1 GATA2 PTEN STK11 AKT3 FLT1 U2AF1 PTPN11 PIK3R2 CD276 VEZF1 CTNNB1 CDH1 TSHR PAX5 PARP2 MLH1 IGF1R PIK3CD CDK8 MSH3 KRAS EIF4A2 FANCC ARID1A GNAS CCND2 FLT3 HDAC3 FH PPM1D HDAC6 KMT2D DDR2 MAGEA4 MET ATM PMS2 ATRX CDK12 NTRK3 LIFR CD244 IKZF1 PIK3CB FGF3 TP53 MYC KMT2B TSC1 H3-5 BCL2L1 ARID5B SIN3A KIT AKT1 EOMES NOTCH4 RPA1 ALK PARP3 TNFSF18 CIC FGFR4 SMARCB1 XPO1 FLT4 ITK FGFR1 GNA11 CD79B ICOSLG EPHB6 CTLA4 SETBP1 GATA1 CDK6 CD69 PARP1 TGFB1 MST1R MAP2K2 POLQ KDR PDGFRB HAVCR2 AR WT1 EPHB1 KDM6A BRAF RECQL4 MAGEA12 DAXX ERCC5 EP300 PRDM1 RPL22 ERBB4 MGMT JAK1 NTRK2 TET1 MERTK VHL AXL EPHA1 DICER1 CTCF BCL6 NCOA4 PCBP1 NFE2L2 IKBKE FOXP1 PDGFRA CRKL TBL1XR1 FANCM PHOX2B BAP1 LIMK1 B4GALT3 TNFAIP3 SDHA FGFR2 SMC3 MSH2 CARD11 FGFR3 MSH6 ACVR1B PPP2R1A ABL1 DNMT3A PBRM1 ROS1 TSC2 AKT2 USP9X LYN NCOR1 REL BRCA2 MTOR EGR3 CDC73 PIK3CG CDKN2C NFE2L3 HDAC1 ARHGEF12 EPCAM MLH3 CDKN2B TBX3 TET2 TNFSF4 GNAQ TNFSF14 CCNE1 RET BARD1 TGFBR2 BCL2 POLD1 ELF3 RAD51D PDCD1 PTK6 RAD50 NTRK1 PRX RUNX1 VEGFA SOX17 PTPRT PMS1 TAF1 CD80 PTPRK JAK3 LCK SETD2 FOXL2 ARHGAP35 CTNNA1 MAP3K1 B2M IL7R TNFRSF4 RPL5 BTK FRK AXIN2 NOTCH1 PTCH1 NPM1 RB1 SIK1 IGF2 POLE ACVR2A MITF RECQL CHEK2 RAD21 EPHA3 BLM NF2 EPPK1 CD38 RAF1 EPHA2 ERCC4 ETV1 TOP1 FLCN RAD51C ERBB3 TYRO3 MAPK1 CBL ERCC3 SYK SMAD4 MUTYH PHF6 NAV3 MDM4 CDK4 NEK11 SH2D1A SUFU IRF4 TSHZ2 EZH2 PDCD1LG2 CHEK1 PIGF FANCA RPA2 MYCN ATR CDKN2A MYCL KMT2C NF1 BRIP1 ARID2 MAPK11 PTPRD SMARCA4 CBFB MPL NSD1 MAGEA3 GATA3 ERG LAG3
Column: Table_2.xls-突变注释-GeneSymbol
Caption: in 310 genes, including 1,620 single-nucleotide variants (SNVs) and 183 small scale insertions/deletions (indels) (**Supplementary Table 2**)  Click here for additional data file

Genes (309): PHOX2B TET2 PIK3CD TNFSF14 AXL ICOS MERTK VHL APC PPM1D MAGEA3 PPP2R1A NCOA4 ARID2 CBFB PDGFRB TAF1 RECQL PTPRT PTPRD PIK3CA ERCC2 XPO1 IRS2 NCOR1 PCBP1 KEAP1 RAF1 TNFAIP3 BAP1 MSH3 EPHB6 RPA1 BTK ALK CIC FH IGF1R POLE ERG CHEK2 MITF CDK12 FLT1 CTLA4 CCNE1 AMER1 IKZF1 MYCN KDM6A PDCD1 MLH3 NAV3 MAGEA4 SMAD4 EPHA1 NTRK1 EIF4A2 PAX5 ARID1A SOX17 LEF1 MDM4 BRCA2 FGF3 MAGEA12 FLT3 EPPK1 PIGF SETD2 REL SETBP1 MST1R TSC1 BCL6 TSHZ2 NEK11 JAK2 AKT2 MUTYH PARP3 CSF1R IDH1 NFE2L3 JUN CDKN2B EGR3 KDR PTPN11 CDKN2C TP53 ARHGAP35 MAPK8IP1 PALB2 FBXW7 CDK8 ERCC4 RET AXIN2 SMAD2 ABL1 NTRK2 MTOR PRX KDM5C ACVR1B TGFB1 MPL CTNNA1 SPOP PDCD1LG2 TNFSF18 CD69 FGFR2 TOP1 VEGFA CREBBP NOTCH1 RAD51D GATA3 NF1 PIK3CG IGF2 MRE11 DICER1 NOTCH4 BRCA1 KMT2D NF2 MET LYN RPL5 CDC73 BRIP1 NSD1 CD80 PIK3R1 PRDM1 H3-5 PIK3R2 HGF MLH1 GNAQ CDK4 LAG3 HNF1A EPCAM MAP2K2 MSH6 XRCC2 NBN ERBB3 ELF3 STK11 CD244 LIMK1 LCK CARD11 SYK TNFSF11 TSC2 ARID5B KITLG LRRK2 ERBB2 GNA11 FANCC ESR1 EPHA2 FANCM TNFRSF4 POLQ FRK KRAS PTEN PARP1 NT5E HDAC1 ERCC5 ATR CD276 MAPK11 SH2D1A ACVR2A JAK3 ATM SRC DAXX PDGFRA CDKN2A FLCN AKT1 SMARCB1 FANCA JAK1 PARP2 FLT4 PBRM1 MGMT BCL2 ERBB4 MYC TBL1XR1 ARHGEF12 EZH2 BARD1 SMO RAD21 ITK GNAS KIT MSH2 PRF1 DNMT3A ETV1 CD38 FOXA1 VEZF1 GREM1 ERCC3 BRAF SMC1A TEK CBL EP300 STAG2 PIK3CB ATRX ROS1 MAP3K1 TSHR IRF4 SMC3 TBX3 CD86 INSR HDAC6 B2M CD79B RAD50 POLD1 PTPRK NPM1 MAPK1 PMS2 MCL1 PHF6 BCL2L1 CDKN1B IKBKE SMARCA4 NTRK3 KMT2C AR KMT2B PTK6 SUFU ICOSLG USP9X BLM CDH1 GALNT12 RECQL4 CCND2 EPHA3 AKT3 CDK6 FOXP1 FGFR4 RAD51C EOMES CHEK1 PMS1 CTCF CTNNB1 HAVCR2 SIK1 SDHA EPHB1 NOTCH2 RPA2 RUNX1 FOXA2 NFE2L2 LIFR RB1 FGFR1 TGFBR2 SF3B1 DDR2 TSHZ3 TYRO3 MAGEC2 SIN3A PTCH1 TNFSF4 EGFR MECOM HDAC3 WT1 FOXL2 U2AF1 TLR4 GATA2 FGFR3 B4GALT3 ASXL1 BMPR1A TET1
Column: Table_2.xls-Table_2-Unnamed_1; Table_2.xls-Table_2-Unnamed_7
Caption: in 310 genes, including 1,620 single-nucleotide variants (SNVs) and 183 small scale insertions/deletions (indels) (**Supplementary Table 2**)  Click here for additional data file

Genes (23): KMT2D POLQ KDR KRAS CTCF PTEN KMT2B NOTCH1 AKT1 NF1 BRCA2 ARID1A CTNNB1 SMC1A FGFR2 MTOR ERBB3 ARID5B APC TP53 ARHGAP35 PIK3CA PIK3R1
Column: fonc-09-00123.nxml--Gene_symbol
Caption: **Table 4**  Ten patients with germline mutations in 363 genes detected using NGS of 115 paired samplesMUTYHMLH1MSH2GALNT12POLEMPLATMERCC4

Genes (8): POLE ATM MLH1 MPL ERCC4 MSH2 GALNT12 MUTYH
Column: fonc-09-00123.nxml--Gene
Caption: **Table 4**  Ten patients with germline mutations in 363 genes detected using NGS of 115 paired samplesMUTYHMLH1MSH2GALNT12POLEMPLATMERCC4

Paper: PMC6410638
